Source: Rummagene, which extracts columns of genes from supplementary tables. Genes are given as human symbols even where the study used another organism, and not in the table's order.

Genes (11): CXCR6, IL22, IL7R, CD274, IL17A, SLAMF6, CD40, CD86, FOXP3, IL22RA2, KLRG1
Column: mmc1.pdf-1-CD4; mmc2.pdf-4-CD4

Paper: PMC13677055
